Paper: PMC12133739
Source: Rummagene, which extracts columns of genes from supplementary tables. Genes are given as human symbols even where the study used another organism, and not in the table's order.

Column: fimmu-16-1516419.nxml-Table_1-Target_antigen
Genes (7): TNFRSF17 TNFRSF8 CD19 CD33 TF CD22 ERBB2

Column: fimmu-16-1516419.nxml-Table_2-Target_Antigen
Genes (12): FOLR1 DLL3 CD37 EGFR SDC1 CD19 SLC39A6 NCAM1 CA6 ENPP3 CD22 FOLH1
